Paper: PMC8777531
Source: Rummagene, which extracts columns of genes from supplementary tables. Genes are given as human symbols even where the study used another organism, and not in the table's order.

Column: 12672_2021_Article_441.nxml--mRNA
Caption: 0.0183 was significantly upregulated in OS-EP cells, showing an inverse correlation in expression (Table **10**)  List of correlated miRNA and mRNA transcripts observed in OS-EP compared to OS-PNACC2UBA52KRASLRP6RESTSIRT1SMAD2
Genes (7): NACC2, SIRT1, LRP6, KRAS, UBA52, SMAD2, REST
